Paper: PMC12583210
Source: Rummagene, which extracts columns of genes from supplementary tables. Genes are given as human symbols even where the study used another organism, and not in the table's order.

Column: Table1.xlsx-Sheet1-Supplementary_Table_1_List_of_genes_included_in_the_1021_genes_panel
Genes (1015): ABCA13, ABCB1, ABCC1, ABCC11, ABCC2, ABCG2, ABL1, ABL2, ABRAXAS1, ACACA, ACIN1, ACTB, ACTG1, ACTG2, ACVR1B, ACVR2A, ACVRL1, ADAM29, ADAMTS5, ADCY1, ADGRA2, ADGRL2, AFF1, AFF2, AFF3, AGO3, AHNAK, AKAP9, AKT1, AKT2, AKT3, ALB, ALK, AMER1, AMOT, ANGPT1, ANK3, ANKRD11, ANKRD30A, ANKRD30B, APC, APEX1, APOBEC3B, AR, ARAF, ARAP3, ARFGEF1, ARFGEF2, ARHGAP29, ARHGAP35, ARID1A, ARID1B, ARID2, ARID4B, ARID5B, ARNT, ASCL4, ASH1L, ASMTL, ASPM, ASTN1, ASXL1, ASXL2, ATIC, ATM, ATP11B, ATP12A, ATP1A1, ATP2B3, ATR, ATRX, AURKA, AURKB, AXIN1, AXIN2, AXL, B2M, BAP1, BARD1, BAZ2B, BBC3, BBS9, BCAS1, BCL10, BCL11A, BCL11B, BCL2, BCL2A1, BCL2L1, BCL2L11, BCL3, BCL6, BCL9, BCOR, BCORL1, BCR, BIRC3, BLM, BMPR1A, BMPR2, BNC2, BPTF, BRAF, BRCA1, BRCA2, BRD2, BRD3, BRD4, BRINP3, BRIP1, BRSK1, BRWD1, BTK, BTLA, BUB1, C1QA, C1S, C3orf70, C8orf34, CACNA1E, CADM2, CALR, CAMTA1, CARD11, CASP1, CASP8, CASQ2, CBFB, CBL, CBLB, CBR1, CBR3, CCNA1, CCNB3, CCND1, CCND2, CCND3, CCNE1, CCT3, CCT5, CCT6B, CD22, CD274, CD33, CD5L, CD74, CDA, CDC73, CDH1, CDH11, CDH18, CDH23, CDK12, CDK13, CDK4, CDK6, CDK8, CDKN1A, CDKN1B, CDKN2A, CDKN2B, CDKN2C, CEBPA, CHD1, CHD1L, CHD4, CHD6, CHD8, CHD9, CHEK1, CHEK2, CHFR, CHI3L1, CHN1, CIC, CIITA, CILK1, CLDN18, CLP1, CLSPN, CLTC, CNOT3, CNOT4, CNTN1, CNTN5, CNTNAP1, CNTNAP5, COL1A1, COL26A1, COL2A1, COL5A1, COL5A2, COL5A3, COPS2, CPS1, CREBBP, CRKL, CRLF2, CRNKL1, CRTC1, CSF1, CSF1R, CSF3R, CSMD1, CSMD3, CSNK1A1, CSNK1G3, CTCF, CTLA4, CTNNA1, CTNNA2, CTNNB1, CTNND1, CUL3, CUX1, CXCR4, CYBA, CYLD, CYP19A1, CYP1A1, CYP1B1, CYP2A13, CYP2C8, CYP2D6, CYP3A4, CYP3A5, DAXX, DCC, DDR1, DDR2, DDX3X, DDX5, DEK, DHX35, DHX9, DIAPH1, DICER1, DIS3L2, DLC1, DMD, DNAH6, DNAJB1, DNM2, DNMT1, DNMT3A, DNMT3B, DOCK2, DOCK7, DOT1L, DPYD, DRGX, DTX1, DUSP22, DYSF, E2F3, EBF1, ECT2L, EED, EEF1A1, EGFL7, EGFR, EGR3, EIF1AX, EIF2AK3, EIF3A, EIF4A2, EIF4G3, ELAC2, ELF1, ELF3, ELMO1, ELN, ELOC, EME2, EML4, EMSY, EP300, EPAS1, EPC1, EPCAM, EPHA1, EPHA2, EPHA3, EPHA4, EPHA5, EPHA7, EPHB1, EPHB2, EPHB4, EPHB6, EPOR, EPPK1, EPS15, ERBB2, ERBB3, ERBB4, ERBIN, ERCC1, ERCC2, ERCC3, ERCC4, ERCC5, ERG, ERRFI1, ESR1, ESR2, ETS1, ETV1, ETV5, ETV6, EWSR1, EXT1, EXT2, EZH2, EZR, F8, FAM131B, FAM135B, FANCA, FANCC, FANCD2, FANCE, FANCF, FANCG, FANCL, FANCM, FAP, FAS, FASLG, FAT1, FAT2, FAT3, FAT4, FBXW7, FCGR1A, FCGR2A, FCGR2B, FCGR3A, FCRL4, FGF10, FGF12, FGF14, FGF19, FGF23, FGF3, FGF4, FGF6, FGFR1, FGFR2, FGFR3, FGFR4, FH, FLCN, FLG, FLI1, FLNC, FLT1, FLT3, FLT4, FMN2, FN1, FNDC4, FOXA1, FOXA2, FOXL2, FOXO1, FOXO3, FOXP1, FOXQ1, FRMPD4, FUBP1, FUS, FXR1, FYN, FZD1, G3BP1, G3BP2, GAB2, GABRA6, GALNT12, GATA1, GATA2, GATA3, GFRAL, GIGYF1, GKN2, GLB1L3, GLI1, GLI2, GLI3, GMPS, GNA11, GNA13, GNAQ, GNAS, GNG2, GPC3, GPS2, GPX1, GRB7, GRIN2A, GRM3, GSK3B, GSTM5, GSTP1, GUSB, H1-2, H1-3, H1-4, H2AC11, H2AC16, H2AC17, H2AC6, H2BC11, H2BC12, H2BC17, H2BC5, H3-3A, H3-3B, H3-4, H3-5, H3C10, H3C11, H3C2, H3C3, H3C4, H3C7, H3C8, H4C9, HCLS1, HCN1, HDAC1, HDAC4, HDAC9, HECW1, HEY1, HGF, HLA-A, HLA-B, HLA-C, HLF, HMCN1, HNF1A, HNF1B, HNRNPDL, HOXA11, HOXA13, HOXA3, HOXA9, HOXB13, HOXC13, HOXD11, HOXD13, HRAS, HSD3B1, HSP90AA1, HSP90AB1, HSPA8, HSPD1, HSPH1, ICOSLG, ID3, IDH1, IDH2, IFITM3, IFNG, IFNGR1, IGF1, IGF1R, IGF2, IGF2R, IGLL5, IKBKE, IKZF1, IKZF2, IKZF3, IL10, IL1RAPL1, IL21R, IL6, IL6ST, IL7R, IMPG1, ING1, INHBA, INPP4A, INPP4B, INPPL1, INSR, IRF2, IRF4, IRF6, IRS1, IRS2, ITGB3, ITK, ITSN1, JAK1, JAK2, JAK3, JARID2, JUN, KALRN, KAT6A, KAT6B, KCNJ5, KCNQ2, KDM2B, KDM5A, KDM5C, KDM6A, KDR, KEAP1, KEL, KIF5B, KIT, KLF4, KLHL6, KLK1, KMT2A, KMT2C, KNSTRN, KRAS, KRTAP5-5, L3MBTL1, LAMA2, LATS1, LATS2, LCP1, LEF1, LGALS8, LIFR, LPP, LRP1B, LRP2, LRP4, LRP5, LRP6, LRRC7, LRRK2, LRTM3, LSMEM1, LYN, LZTS1, MACF1, MAD1L1, MAF, MAGI2, MAML2, MAML3, MAP2K1, MAP2K2, MAP2K4, MAP3K1, MAP3K13, MAPK1, MAPK3, MAX, MCC, MCL1, MCM3, MDC1, MDM2, MDM4, MECOM, MED12, MEF2B, MEF2C, MEN1, MET, MGA, MIB1, MIOS, MITF, MLH1, MLH3, MLLT3, MMP11, MMP2, MN1, MNDA, MNX1, MPL, MRE11, MRTFA, MS4A1, MSH2, MSH3, MSH4, MSH6, MSN, MSR1, MST1R, MTHFR, MTOR, MTRR, MUC5B, MUTYH, MYC, MYCL, MYCN, MYD88, MYH11, MYH14, MYH9, MYO3A, MYOD1, NAP1L1, NAV3, NBN, NCAM2, NCF2, NCF4, NCK1, NCOA3, NCOA4, NCOR1, NCOR2, NCSTN, NDUFA13, NF1, NF2, NFATC4, NFE2L2, NFE2L3, NFKBIA, NKX2-1, NKX3-1, NLRC3, NOD1, NOS3, NOTCH1, NOTCH2, NOTCH3, NOTCH4, NPM1, NQO1, NR1I2, NR2F2, NR4A2, NRAS, NRG1, NRP2, NRXN1, NSD1, NSD2, NSD3, NTHL1, NTM, NTRK1, NTRK2, NTRK3, NUMA1, NUP107, NUP210, NUP93, NUP98, NUTM1, OBSCN, OGDH, OMD, OPCML, OR11G2, OR2T4, OR4A15, OR4C6, OR5L2, OR6F1, P2RY8, P4HB, PABPC1, PABPC3, PAG1, PAK1, PAK3, PALB2, PARP1, PASK, PAX3, PAX5, PAX7, PBRM1, PC, PCDH18, PCK1, PCSK6, PCSK7, PDCD1, PDCD11, PDCD1LG2, PDE4DIP, PDGFB, PDGFRA, PDGFRB, PDILT, PDK1, PER1, PGR, PHF1, PHF6, PIK3C2A, PIK3C2B, PIK3C2G, PIK3C3, PIK3CA, PIK3CB, PIK3CG, PIK3R1, PIK3R2, PIM1, PKD1L2, PKHD1, PLAG1, PLCB1, PLCG1, PLCG2, PLK1, PLXNA1, PLXNB2, PMS1, PMS2, PNRC1, POLD1, POLE, POLQ, POM121, POM121L12, POT1, POU2AF1, PPM1D, PPP1R17, PPP2R1A, PPP6C, PRDM1, PRDM16, PREX2, PRF1, PRKAA1, PRKAR1A, PRKCB, PRKCI, PRKDC, PRKN, PRRX1, PRX, PSG2, PSIP1, PSMB1, PSMB5, PTCH1, PTCH2, PTEN, PTGS1, PTGS2, PTPN11, PTPN13, PTPN2, PTPRB, PTPRD, PTPRK, PTPRO, PTPRS, PTPRT, PTPRU, RAB35, RAC1, RAC2, RAD21, RAD50, RAD51, RAD51B, RAD51C, RAD51D, RAD52, RAD54B, RAD54L, RAF1, RANBP2, RARA, RASA1, RASGRP1, RB1, RBL1, RBM10, RECQL, RECQL4, REL, RELN, RET, RFC1, RGS3, RHEB, RHOA, RHOH, RHOT1, RICTOR, RINT1, RIT1, RNASEL, RNF43, ROBO1, ROBO2, ROBO3, ROCK1, ROS1, RPGR, RPS6KB1, RPS6KB2, RPTOR, RSPO2, RSPO3, RUNX1, RUNX1T1, RUNX2, RXRA, RYR1, RYR2, SBDS, SCUBE2, SDC4, SDHA, SDHAF2, SDHB, SDHC, SDHD, SEC31A, SEMA3A, SEMA3E, SEMA6A, SERPINA7, SERPINB3, SERPINB4, SETBP1, SETD2, SETDB1, SF1, SF3A1, SF3B1, SFPQ, SGCZ, SGK1, SH2B3, SH2D1A, SH3PXD2A, SHH, SI, SIN3A, SLC16A1, SLC1A2, SLC22A16, SLC22A2, SLC22A3, SLC34A2, SLC67A1, SLCO1B3, SLIT1, SLIT2, SLX4, SMAD2, SMAD3, SMAD4, SMARCA4, SMARCB1, SMARCD1, SMARCE1, SMC1A, SMC1B, SMO, SNCAIP, SNTG1, SNX29, SOCS1, SOD2, SOS1, SOX10, SOX17, SOX2, SOX9, SPEN, SPOP, SPRR3, SPSB4, SPTA1, SRC, SRD5A2, SRGAP1, SRGAP3, SRSF2, SRSF7, STAG1, STAG2, STAT1, STAT3, STK11, SUCLG1, SUCLG2, SUFU, SULT1A1, SUZ12, SVEP1, SYK, SYNCRIP, SYNE1, TAF1, TAF15, TAF1L, TAL1, TBL1XR1, TBX15, TBX22, TBX3, TCF12, TCF3, TCF4, TCF7L2, TCL1A, TEC, TENM3, TENT5C, TERT, TET1, TET2, TFDP1, TFDP2, TFE3, TGFBR1, TGFBR2, THBS2, TJP1, TLE1, TLL2, TLR4, TLX3, TMEM127, TMEM132D, TMPRSS2, TNFAIP3, TNFRSF14, TNFSF11, TNN, TOP1, TOP2A, TP53, TP53BP1, TP63, TP73, TPM3, TPR, TRAF2, TRAF7, TRIM24, TRIM58, TRIO, TRPC5, TRRAP, TSC1, TSC2, TSHR, TSHZ2, TSHZ3, TTF1, TUBA3C, TUBB3, TUSC3, TXNIP, TYMS, TYR, U2AF1, UBE2D2, UBR5, UGT1A1, UMPS, UPF3B, USH2A, USP6, USP8, VEGFA, VEZF1, VHL, VIM, VTCN1, WASF3, WDR90, WDTC1, WIPF1, WNK1, WNT5A, WRN, WSCD2, WT1, WWOX, WWP1, WWP2, XIAP, XPC, XPO1, XRCC1, XRCC2, XRCC3, YAP1, YY1AP1, ZBTB16, ZC3H11A, ZFHX3, ZFP36L1, ZFP36L2, ZFPM2, ZIC3, ZMAT3, ZNF217, ZNF384, ZNF521, ZNF638, ZNF750, ZNF804B

Column: Table2.xlsx-Sheet1-Unnamed_1
Genes (117): ACVR1B, ACVR2A, AKT1, AKT2, AKT3, APC, APEX1, ARID1A, ATM, ATR, AXIN1, AXIN2, BLM, BRAF, BRCA1, BRCA2, BRIP1, CCND1, CCND2, CCND3, CDK4, CDK6, CDKN2A, CDKN2B, CHEK1, CHEK2, CREBBP, CTNNB1, CUL3, EME2, EP300, ERBB2, ERBB3, ERBB4, ERCC1, ERCC2, ERCC3, ERCC4, FANCA, FANCC, FANCD2, FANCE, FANCF, FANCG, FANCL, FANCM, FAT1, FAT2, FAT3, FAT4, FBXW7, FZD1, HRAS, KEAP1, KRAS, MAX, MDM2, MDM4, MGA, MLH1, MLH3, MRE11, MSH2, MSH3, MSH4, MSH6, MTOR, MUTYH, MYC, NBN, NF1, NF2, NFE2L2, NOTCH1, NOTCH2, NOTCH3, NOTCH4, NRAS, NTHL1, PALB2, PARP1, PER1, PIK3CA, PIK3R1, PMS1, PMS2, POLD1, POLE, POLQ, PRKDC, PTEN, RAD50, RAD51, RAD51B, RAD51C, RAD51D, RAD52, RAD54B, RAD54L, RECQL, RECQL4, RFC1, RNF43, SLX4, SMAD2, SMAD3, SMAD4, TCF7L2, TGFBR1, TGFBR2, TP53, TP53BP1, WRN, XPC, XRCC1, XRCC2, XRCC3
